Paper: PMC3576872
Gene lists read by software from the paper's tables and supplementary files (Rummagene). Names were converted to human gene symbols, whatever the organism studied; row order is not kept.

Column: v1.xml-Table_1-HUGO_gene_symbol
Genes (16): DDIT3, ATG9A, BCL2, ATF6, ESR1, HSPA8, EIF2AK3, MTOR, RELA, XBP1, BCL2L1, ERN1, BCL2L2, CRTC1, BECN1, HSP90B1
